Paper: PMC3786046
Gene lists read by software from the paper's tables and supplementary files (Rummagene). Names were converted to human gene symbols, whatever the organism studied; row order is not kept.

Column: v1.xml-Table_1-GeneSymbol
Genes (61): MFAP3L GUCY1B1 PBX1 RAB27B IGF2BP3 MGLL TTC7B PF4V1 PCGF5 GP1BB CTTN ALOX12 LRRC32 BEND2 TUBB1 CAVIN2 CTDSPL TGFB1I1 ENDOD1 PRSS1 CXCL5 THBS1 CALD1 PROS1 PCSK6 SPARC PF4 TPM1 CMTM5 JAM3 SELP RAB4A MYL9 RHOBTB1 ITGA2B GNG11 ARHGAP18 ARHGAP6 MPL SH3BGRL2 MYLK MMD CDC14B CPNE5 CLEC4D LGALSL FSTL1 CLEC1B TREML1 PDE5A SLC24A3 PPBP FRMD3 H2AC11 ITGB3 CLU TMEM64 H3C10 PARVB ELOVL7 PRKAR2B
